Paper: PMC5111260
Gene lists read by software from the paper's tables and supplementary files (Rummagene). Names were converted to human gene symbols, whatever the organism studied; row order is not kept.

Column: 12918_2016_366_MOESM7_ESM.xls-Sheet1-Unnamed_2
Genes (451): ZC3H11A, HPX, GATA2, SLC35D4, RIPK2, GNPDA2, F8A1, CAP1, MRPL39, PRXL2C, OXSR1, SMG6, SHKBP1, KXD1, ZNF141, MTM1, UBE2G1, CARD10, SLC2A8, GOLGA4, KDM5A, RABGEF1, DOCK11, CITED4, PIGL, LGR4, CDYL, ESYT2, CAPS, ECHDC3, HACL1, XRN1, MYH9, MAP7D3, SLC25A36, KANK3, CMBL, CDYL2, SEC24A, LITAF, ABCA1, CSPP1, TSSK6, WIPI1, ACADSB, SCAF11, DDX3X, GPR108, EIF2S3, ASAH2B, SLC4A5, SCG5, ZHX2, SKIC2, PRDX4, ZNF12, ZFP36, ZBTB43, LMNTD2, CHMP1B, GSTM4, H1-0, UBR2, XYLT1, SHLD2, SLC67A1, GALNT2, WDR55, SMCR8, SETD7, TMEM267, TBC1D32, STARD5, CHD1L, TIAM1, CHPF2, MAPKAPK2, GSTO2, RBBP6, TBX19, SULT1A1, NUFIP2, FTL, PTPDC1, ZNF582, ZNF766, TUT7, ATP9B, BMP2K, KATNAL2, ADAM17, KLF8, CPNE1, MYO9A, LPCAT1, ARPC3, SF3B1, PPP2R1B, USP8, PRKCD, FLII, EIF3I, PLCB2, NOS1AP, NSRP1, PIGG, NABP1, CPS1, TMEM47, BCL2L2, CMTM7, PCDHB12, ARHGAP6, HIF1AN, CTBS, ATP11A, CPNE8, CNTNAP3B, BAK1, TBC1D26, CDC42EP2, SPAG17, PTCD3, RFXANK, SLC11A2, SPATA18, TOB1, ORMDL3, UHMK1, CACUL1, JAK3, NTN5, PIGA, MCAM, KRTCAP3, TARBP1, TNIP2, NSA2, PABPC1, GRK5, DOCK5, EMILIN2, JAG1, RBM5, TMSB4X, BLZF1, SPHK1, MSN, ZNF280C, ECM1, FCHSD1, AFMID, PDK3, LURAP1, FOXC1, MYO1D, PTPRU, TPRG1L, FADS3, ZNF483, STAP2, FKBP8, MID1, TTC7A, IGFBP2, SNTG2, SIK2, GYG1, GALNT4, ARSG, WWC3, HERC3, MYO1E, LPAR6, ZNF773, NKD2, EGFLAM, PJA2, RPL13A, TRIP12, ADAMTS19, CD4, CHD6, URI1, MAP3K7, STK17B, CCDC186, MAP3K6, ATG13, PPM1H, CLDND2, GUCA1A, BBC3, UBR4, GTF2H2C, HOMER3, SLC12A2, PLAU, EIF2S3B, ENTPD4, TEP1, WSB1, CCDC47, CFLAR, MAGEL2, ZNF160, SAMD8, FAM53C, EPHA2, ZSCAN23, IGF2BP3, RAP2A, FGFBP3, ANKRD37, RAB9A, PTPN13, TNNI3, RPL36A, CXorf38, MTR, PRDM5, ETS1, CHD2, LAMC3, GFPT2, STK26, GSDMB, CHIC1, GPRIN2, SMU1, HDAC7, ISG15, RAP2C, FXR1, PIK3C2A, TJP1, FGGY, TM6SF2, CTNNBL1, BNIP2, EBLN2, IKZF2, KHNYN, MVP, SPINT1, ILRUN, USP9X, HIVEP1, OGA, PAPPA, REC8, WASHC4, PLEKHA8, CLMN, RPL17-C18orf32, TMF1, FUT4, FILIP1, CFAP300, STX3, METRNL, NFRKB, NDRG1, ZMYM2, COLQ, CEP192, PRAG1, SLC2A12, RBM43, IST1, CDH3, REL, LRRC39, SCRN2, JUN, TMEM128, GEMIN8, CMTM4, PALD1, TRPS1, TLR5, RP9, PIP4K2A, CDKL5, PLIN3, NKTR, EDRF1, MED14, MAP1LC3C, RHBDF1, UEVLD, RASSF1, NBEAL1, SMS, TXNDC11, KCND1, TCEA3, ATXN1L, GZF1, CAMK1G, ZMYM5, EXOSC7, AGAP4, OPN1SW, MAP3K2, STXBP2, BCAT2, SKIC3, CTSF, RBM8A, TARS3, GAPDH, KLHL15, SLC25A37, RAMAC, TMEM41B, RBM33, KCTD9, SPINK5, MEF2A, SLC35D2, PWP2, PDCD6IP, DOCK6, TAB3, KLF6, SPRED1, MUC1, ATXN7, DUSP9, ATG4A, ATF3, ALG10B, FOXP4, PFKL, PDXDC1, RAB11FIP1, SPTSSA, SEC23IP, ADA, PDE3B, SNED1, PNPO, FBXO7, PGM3, PCGF6, ECE1, B3GALNT2, RREB1, LUZP1, SAPCD1, TPST2, CYTL1, HPDL, ELL2, VWA7, WDR41, METTL22, TTC39B, ZNF783, SMURF1, ADSS1, RBM6, ZNF267, TMEM150A, APLN, PRRC1, CDH23, GPR137B, ADAM12, FXYD5, EEA1, TMEM9, MYSM1, MAPKAPK3, NTF4, YBEY, LDLRAP1, ZNF274, TP53INP1, CCZ1, CNKSR3, AAGAB, SYCP2, TRIM44, PIAS1, NOD1, DUSP22, RIMKLB, ITGA7, LIPG, ARHGEF19, NHSL2, MAP2K6, UBE3C, PDPN, PPM1F, OFD1, SLC66A3, DPP8, GULP1, NIPSNAP3B, TVP23B, PCNX1, HLA-A, BZW1, ANKRD10, IL27RA, NLRX1, AGA, ACSS3, F11R, FGFR2, ARRDC2, GATAD1, TPCN1, NR6A1, GCC2, TAF1, GEM, MKNK2, TPM3, ZNF57, TMEM87B, TRPC1, DIP2A, KCTD15, SIDT2, OSBPL9, RBPMS, COPA, IFITM3, PRR13, CRISPLD1, B4GALT6, EIF2AK3, SLC44A2, PHC3, GADD45A, RNF170, PLCH1, PCDHB10, TNXB, PHYKPL, HLA-E, CMKLR1, NOL8, PRKAB2, NR1H3, EHBP1L1, MIER3

Column: 12918_2016_366_MOESM8_ESM.xls-Sheet1-Unnamed_2
Genes (221): LZIC, KCNIP4, NRXN1, SLC41A3, MANEA, GNB1L, EFNA3, ARL6, SIGMAR1, MBOAT1, ADAM23, HNRNPDL, HSPA1B, ZDHHC8, GSK3A, ESS2, SPATA33, DBNDD2, KCNMB2, MCCC1, ZNF681, CCDC32, ANKRD54, TANGO2, CLTCL1, ANKHD1-EIF4EBP3, NAP1L5, BRD3, HS3ST5, MLX, TAF5, KDM1B, NDUFAF4, RBM23, CADM2, ZFP41, INIP, DCHS2, EN1, HAUS8, CABLES2, MMACHC, CPLX2, MCAT, TRMT2A, PCIF1, TXNDC15, PI4KA, COQ3, ZNF333, FDXACB1, MPHOSPH8, LRRTM3, TMEM203, RBM19, ZNF559, TRIM4, CA10, KBTBD6, VWC2, TOMM40L, FAM234B, ATG16L1, MCTS1, MRM2, MAP3K13, ZNF17, DGCR6L, SSTR2, DYNLT2B, E2F8, AMN1, RTN4R, NPY1R, CEP250, MED31, CLDN5, CDC45, E2F7, RABL2B, NEURL2, BEND5, RBMXL1, MTMR7, CGGBP1, CCNA1, SNAP29, METTL9, VPS53, PPCDC, MAL2, COX7B, LRFN5, ALDH5A1, PMVK, DGCR2, HIRA, STAMBPL1, SEPTIN5, MAGEE1, DNAJB12, FUZ, SYNPR, HS3ST1, IFT38, ZNF324B, OBI1, SLC25A1, ZFAND4, CCSAP, FTO, ARVCF, MINPP1, C22orf39, GLRB, C18orf21, RTL10, GOT1, PRODH, HSPA8, SAMD3, CRKL, CNTN1, ZNF611, SCARF2, TMEM145, UBXN6, LSM3, POP5, ZNF584, SEMA4F, PIGY, SPC25, SFXN3, LRRC27, ZNF675, ZNF248, DGCR8, THAP7, RANBP1, SH3YL1, HDGFL3, ARPC5L, RAD51D, CTCF, PEX26, CEP89, DGCR6, LRRCC1, KIF19, ATG3, TMEM35A, TMEM97, LZTR1, TMEM108, SART1, ZNF576, ZNF41, CEND1, RNF168, NDUFB6, QSOX2, SFXN4, IGSF9, NDUFA8, ENPP1, ARL6IP5, DNAJB1, ESRRG, BORCS8, ROBO2, TAFA2, BLOC1S1, EYS, GDAP2, AP4S1, GALNT13, PHF2, LINS1, HAUS3, CEP97, COA6, DGKB, CEP72, DDX11, GRIP1, GABRA3, MED15, RDH14, TP53, COMT, ZNF713, OGG1, SPIN4, DPY19L2, DDTL, GRIK1, KLHL22, OLFM2, NFYB, ZNF74, NR2C2AP, PGBD2, ERI2, NAV3, MRPL40, DUSP28, UFD1, RASGEF1B, TXNRD2, ZNF774, SLBP, FBXO45, MED9, TENM4, AMIGO3, ZSCAN22, B3GAT2, DGKE, VHL, EXOG
